Source: Rummagene, which extracts columns of genes from supplementary tables. Genes are given as human symbols even where the study used another organism, and not in the table's order.

Genes (13): ITGA6 LALBA CSN1S1 CD24 PROM1 LTF GAPDH CSN3 KRT14 PRLR CSN2 ACTB KRT18
Column: 41598_2025_33232_MOESM1_ESM.pdf-0-Gene

Paper: PMC12835273
